Paper: PMC7251834
Gene lists read by software from the paper's tables and supplementary files (Rummagene). Names were converted to human gene symbols, whatever the organism studied; row order is not kept.

Column: 13567_2020_Article_795.nxml--Target_gene
Caption: the manufacturer’s specifications. The PCR was carried out in a 96-well reaction plate with **1**  Primer sequences used for RT-qPCRCCR5CCR2CX3CR1IL-10TGF-βCOX-2IL-1βIL-12p40IL-6iNOS
Genes (6): CCR2 CCR5 CX3CR1 IL10 IL6 PTGS2
